Paper: PMC3737367
Gene lists read by software from the paper's tables and supplementary files (Rummagene). Names were converted to human gene symbols, whatever the organism studied; row order is not kept.

Column: v1.xml-Table_3-Gene
Genes (6): ZSWIM6, ACTB, NFKB1, CCNB1, BTF3, NFIL3
